Paper: PMC4743638
Gene lists read by software from the paper's tables and supplementary files (Rummagene). Names were converted to human gene symbols, whatever the organism studied; row order is not kept.

Column: ott-9-523.nxml--Antigens_detected_by_Western_blotting
Caption: bands were insolubilized onto a PVDF membrane. For immune detection, the antibodies listed in **Table 3**  List of used primary and secondary antibodies, their manufacturers, and incubation conditionsCA-IXCD10c-MetCK18CK19CXCR4N-CadherinSurvivinhTERTCD15EGFREPAH2GP200MUC-1TPT1
Genes (9): KRT19, MUC1, EGFR, TPT1, MME, CA9, MET, FUT4, CXCR4
